Paper: PMC13761540
Gene lists read by software from the paper's tables and supplementary files (Rummagene). Names were converted to human gene symbols, whatever the organism studied; row order is not kept.

Column: v1.xml-Table_1-Isoform
Genes (7): ELOVL1, ELOVL2, ELOVL3, ELOVL4, ELOVL5, ELOVL6, ELOVL7
